Paper: PMC11958765
Gene lists read by software from the paper's tables and supplementary files (Rummagene). Names were converted to human gene symbols, whatever the organism studied; row order is not kept.

Column: 41598_2025_94043_MOESM1_ESM.docx-8-Gene_Name
Genes (124): IGFBP2 RNASE6 SPP1 EGFL6 ADAMTS4 PRELP CAMP NENF SDC4 CFHR1 C7 FCGR3A CXCL1 THSD1 SLAMF1 SPARC SLIT2 C3 WNT10B LILRA2 GALNT1 PTEN IL1B LBP LAMA2 TGFBI GHR SPARCL1 FNDC5 SVBP ADAMTS15 C15orf61 IL6ST CD164 IL6 C1orf54 S100A13 FGF7 BMP1 QPCT BCHE IL10 PRG2 IGIP SERPINA1 LIFR CRTAP SPX MMP19 IL33R INHBB HBEGF PRDX4 IGFBP7 CCL4 GFOD1 NLRP3 LPL ADM CHI3L1 LEPR CDCP1 IGSF1 QSOX2 CCDC126 F13A1 TGFB3 HILPDA LAMB2 BMP4 IL16 SVEP1 IL15RA COL5A2 SRGN ANTXR2 QSOX1 CCL3 SLIT3 MFAP4 C2 RNASE1 IGLON5 CD163 STC2 CD63 ADAMTS1 GDF15 ADCYAP1 COL8A2 PPBP BMP5 IL18 ADAMTS16 EDIL3 APOM AGRN CXCL16 VEGFA MIF LCN2 CXCL3 FCGBP SPON1 CES4A EGFLAM RELN ISG15 EMILIN2 HSPG2 COL18A1 EPOR CDNF CRHBP LOX ACE CXCL10 DNASE1 DAG1 FMOD CXCL8 DPT LAMA4 GLT1D1
